Source: Rummagene, which extracts columns of genes from supplementary tables. Genes are given as human symbols even where the study used another organism, and not in the table's order.

Genes (10): MMP12 MMP13 MMP2 MMP3 MMP7 MMP8 MMP9 TIMP1 TIMP3 TIMP4
Column: v1.xml-Table_3-Unnamed_0

Paper: PMC4057430
